Source: Rummagene, which extracts columns of genes from supplementary tables. Genes are given as human symbols even where the study used another organism, and not in the table's order.

Genes (92): LOXL4, LYVE1, RIBC2, FGL1, RTN4R, STEAP2, TMEM255B, CHRNA3, CLSTN2, GRB14, MMRN1, ADORA1, MYOZ2, PAX3, AQP9, CDH10, MYOM3, SPINK5, ESR2, SLC8A3, DSP, STEAP4, C8A, S100A12, PTPN20, CLDN1, SYCE3, SLC39A8, CCDC102B, TULP1, GRIA1, AKR1D1, C7, DEFB4A, PTPRR, BMPER, ONECUT3, CPB2, DRD4, DNAAF11, GABRP, KCNAB1, ABHD8, FST, QPRT, RGS16, INA, SPOCK3, SOD3, TM4SF19, ISM1, FKBP6, FAM13C, DMRTA2, EBF3, PGC, POU1F1, GAD2, NKX6-2, HRH1, FRMPD4, LY86, EGR4, GABRA1, SCARA5, CCDC122, NDST3, ELMOD1, LYG2, NRN1, SDSL, OCA2, ADRA2C, GALR2, CFAP45, CNGA3, CAPN3, VIL1, ABCB1, CHODL, TNFRSF13C, GPR158, LAMA1, ATCAY, FABP3, CFAP57, COL28A1, SLC26A3, LECT2, DRC9, SLC1A6, ELFN2
Column: mmc1.xlsx-Sheet2-Unnamed_1

Paper: PMC9801214
